Paper: PMC6792216
Source: Rummagene, which extracts columns of genes from supplementary tables. Genes are given as human symbols even where the study used another organism, and not in the table's order.

Column: 12964_2019_440_MOESM2_ESM.xlsx-Sheet1-Unnamed_5
Caption: To identify the genes regulated in response to knockdown of CDK11 expression, KHOS and U-**2**  Additional file 2: Table S1. Top 162 gene list analyzed by Genesifter
Genes (108): ACTR3, ACYP1, ADAM19, AGFG1, ANKRD36B, ATP11B, ATP6V0E2, B9D1, BBIP1, BNIP1, C1orf174, CCDC82, CCNL1, CCSER2, CDC27, CDC7, CDK11B, CHERP, CPEB4, CTSZ, CUTC, DAZAP2, DCLRE1A, DENND11, ECI2, EED, EFCAB14, EID2B, EIF4E2, ELL2, ELMOD2, EPS15L1, FAABTP, FAM199X, FANCL, FASTKD2, FKBP1A, FOXJ3, GNG10, GSTCD, HDGF, HECTD2, IGHMBP2, IL33R, IPO7, IRAK1, KLF3, KLHL23, MAP2K4, MAST4, MAX, MCM3, MDFIC, MED28, MKRN1, MOB1A, MSANTD4, NACA, NDUFB8, NEK2, NOLC1, NUCKS1, NUP50, PCNX1, PDK1, PFN2, PNMA2, PPP3CB, PPT1, RASAL2, RFC4, RMI2, RNF40, RPS24, RWDD2B, SEC22C, SLC35D2, SLC7A2, SMAD5, SMC3, SMIM3, SNAP29, SRSF11, SRSF3, STK38L, STK4, SURF2, TAB3, TARDBP, TIMM23, TM2D1, TMED5, TMEM129, TMEM17, TSLIG3B, TTPAL, UBE2K, UBE2L3, URI1, USP13, USP3, VTI1A, XRN1, ZBTB34, ZCCHC10, ZFP62, ZNF638, ZNF789

Column: 12964_2019_440_MOESM3_ESM.xlsx-Sheet1-Unnamed_1
Caption: to the database of Gene Expression Omnibus (http://www.ncbi.nlm.nih.gov/geo/) and assigned the GEO accession number GSE7**3**  Additional file 3: Table S2. Top 20 gene list analyzed by Qlucore
Genes (16): ACTR3, KLHL5, MKRN1, NACA, NKAP, PET117, PFN2, PPT1, PRPF31, PSMG4, RCOR1, RPRD1A, RPS24, TM2D1, URI1, ZCCHC10
